Paper: PMC6105016
Gene lists read by software from the paper's tables and supplementary files (Rummagene). Names were converted to human gene symbols, whatever the organism studied; row order is not kept.

Column: pone.0202537.s003.xlsx-S1A_GIGEN-Unnamed_3
Caption: at the first and second infection stages in the real GIGENs is shown in **S1A Table**  Each edge in the real GIGENs and HVCNs and virus-interacting host pathways.S1A Table and S1B Table show each edge of the real GIGENs and HVCNs. S1C Table reveals the p-value of each edge in the PPINs of the HVCNs. S1D Table is the identified virus-interacting host pathways at the first and second infection stages.(XLSX)  Click here for additional data file
Genes (64): RBPJ, ZBED1, SRRM1, MAPK7, LTBP4, KANK2, PSMA3, SH3GLB1, IGF1, ITGB1, TRAF3, RBP1, PKM, RACK1, ITGAV, COL6A1, DVL2, CEP76, MRPS18B, PSME3, RPL13A, IKBIP, RBPMS, PSMC4, LNX1, ITM2C, NUCB1, NCKIPSD, HOMER3, RCN1, SPNS1, CUL3, ELF2, PSMB6, PSMB5, TES, EMD, CRIP2, ORC4, SLIT3, TTC38, HLA-DRB1, CLK1, CTSB, SUMO2, TAX1BP1, IL10, PTK7, TREX2, TRAF1, SYT11, DAXX, CTSC, PSMC2, NR4A1, SQOR, IQGAP2, EFEMP1, TGFB1I1, VWF, SCO2, LMNB1, PRPF8, SIAH1

Column: pone.0202537.s003.xlsx-S1A_GIGEN-Unnamed_6
Genes (423): STAT5A, TNPO2, DNAAF9, SRSF9, ZNF567, NCAPG2, WDR74, NFIX, SARDH, NKX3-2, ZBTB20, TRMT1, TMEM68, RNGTT, PSPC1, RIN2, IFT140, KLHL7, XPNPEP1, SMAD3, FOXF1, TTC28, RFC4, SRSF1, TNRC6B, CDX2, RNF32, GATA6, CTBP2, FGD5, NKX3-1, EPAS1, HOXC11, EGR1, ZNF444, PTBP3, ZNF146, PBRM1, ZNF675, DMD, IPO4, HSF1, ELAVL3, CPSF6, KLF4, ZNF771, STUB1, USF1, SYNCRIP, UHRF1, ZNF664, ELK4, PRKRA, MCM7, RAD54B, MAX, TFCP2, NFATC2, ZNF317, SKIL, WRAP53, TCF12, MYCN, APTX, MBNL1, ADARB1, CIZ1, HNF1A, TRIM27, DEDD, BRPF3, DDX31, NR2E3, RBM5, ZBTB4, ZNF337, PRRX2, MYOG, IRF3, HLTF, E2F4, MAFB, RUNX1, NFATC1, AGPAT1, ZFHX3, YY1, ZNF446, FOXA2, FOXC1, STAT5B, RANBP1, TFAP2B, EGR2, RBM34, NIFK, GNB4, REST, ZCCHC7, FBXO22, POLDIP3, SEH1L, FOS, TTC13, RNF38, DDX55, ETV4, SIVA1, POU2F1, PWP1, NFE2L2, POLQ, CARD9, BACH1, KLHDC4, COL14A1, ANKRD44, DDB1, TRIM22, STIP1, RFC5, ZC3H6, ZNF653, SP1, ESRP1, CREBBP, ZNF207, RNF113A, PPARG, SHC1, CDC40, NKX2-1, ARHGAP25, MAFK, WWTR1, ELAVL1, KRR1, NR5A2, SFPQ, KLF11, PRMT3, THOC6, NLRP1, CHERP, QKI, ESR2, MRPS17, MZF1, NFIB, H2BC5, MYB, MCM4, E2F1, DDX51, DRAP1, ZNF219, AR, NLRP8, ZBTB33, PPARA, TRPC7, RC3H2, SPI1, RUVBL2, OTX2, ZNF564, ZBTB7A, NR3C1, NRF1, NCOA1, ZNF264, SMARCA4, ANAPC5, G3BP1, LCP2, HEATR3, ABTB2, USF2, UBTF, PPP2R2B, NFYC, CELF1, PHIP, FOSL1, MTX1, ZNF611, PDCD11, SRSF2, MTMR3, FAM90A1, FOXM1, RAE1, MYC, ZNF789, EEF1E1, DISC1, MBD6, PBX3, BCL11A, POLL, ASB10, IQSEC2, ZNF44, CCNT2, ANKRD39, TRIM28, GATA3, COPE, ZMAT3, LEF1, RAD21, RGS6, NOC4L, GSTM2, ELF2, RARB, RNF170, NSD2, HNRNPM, KDM6A, PABPC1, TCF4, ALG1, BRD4, SKIC8, SYNJ1, SAMHD1, FOXI1, RFC2, BCL3, LARP4, GSTM1, KPNA1, ELF5, RXRA, FOXP3, FOXA1, NONO, PRPF4, GATA4, IGHMBP2, ZMYND11, FOXL1, PARP2, NR1H3, SP3, WDR77, CARHSP1, DARS2, CENPA, INHBC, SOX10, EHMT1, NRAP, TP63, MAFG, TRAF2, ARMCX2, DNASE1, SETBP1, BRCA2, NR5A1, XDH, NFYB, HNF4A, NOBOX, MYD88, TAF9B, JUN, PWWP2B, RELA, ZNF354C, NSMAF, ZNF683, CLIP3, WDR3, DHX8, NFE2L1, NR2F6, RAD18, TCF3, GNB2, AHR, BRCA1, PGR, CCNC, NAA15, NR1I2, FBXO11, TFAP2C, MKX, CBLL2, CREB1, KNTC1, ZNF596, TOMM34, REXO4, KLF6, TTC7B, FOXO3, FOXN3, MAZ, ZNF346, INSM1, KLF15, TTC27, DCAF7, ATAD2, GATA2, NR4A2, POU2F2, THOC3, TFDP1, EVX1, GTF2B, ELK1, R3HDM2, LPP, KLC3, UTP15, PRDM14, FOXP1, TFAM, INVS, NR2C2, RBPMS, FYRD1, FOSL2, ZFX, ARNT, CSTF2, CLIC2, PPIE, WDHD1, SYMPK, STAT1, TP73, PAX2, TAF15, RBM12B, TEX10, CTCFL, SUZ12, CSTF1, JUND, ZCCHC14, YBX1, HEYL, WWOX, POLR1H, WDR12, NR1H4, DDX19B, FZR1, PRPF40A, TRIM5, SOX5, HINFP, TRAF7, BTRC, CAND1, PDX1, GTF3C2, PFDN6, LYL1, RARA, WDR5, RUNX2, SPIB, ZNF423, RBM22, TRIM10, ZNF493, ZBTB44, MBD3, MEF2A, HEY1, DTL, KPNA6, FOXJ3, ALYREF, ETS1, VDR, SRP72, ZMYND8, WDR45, STAT3, ANKRD16, ESR1, TRIM3, BUB3, CCNA2, RCOR3, RBM14, ZNF84, TFAP2A, GABPA, ID4, GATA1, NBN, CEBPB, MICALL2, HIF1A, NHLH1, CCNB2, ARID3A, PCBP2, ZNF286A, POLR2G, DDX56, EIF3M, DDX20, MRPS12, STAU2, CELF2, CFLAR, SP2, USH1G, ZEB1, NFIC, SF3A2, LAMA4, RAI14

Column: pone.0202537.s003.xlsx-S1A_GIGEN-Unnamed_8
Genes (34): ZNF354C, NFIC, USF1, PDX1, ARID3A, AR, SPI1, RUNX1, SOX10, MAFG, SOX5, ZBTB33, SOX17, MYC, ARNT, E2F4, HNF4A, TAL1, HLTF, CTCFL, TFAP2C, PRRX2, SP1, GATA2, MAX, ETS1, MZF1, ZEB1, REL, GATA1, YBX1, TFAP2A, YY1, AHR

Column: pone.0202537.s003.xlsx-S1A_GIGEN-Unnamed_10
Genes (12): PRDM14, ESR1, GATA2, ETS1, GATA3, TP73, FOXP3, AR, YBX1, TFAP2C, E2F4, GATA1

Column: pone.0202537.s003.xlsx-S1A_GIGEN-Unnamed_13
Genes (24): RACGAP1, FOXK2, TCF20, ID1, APH1A, JOSD1, SCNM1, UBE2Z, PSMC3, KLC1, BRCA1, LASP1, ZMYND19, PSMD3, TWNK, UIMC1, ILK, POLE2, CLK2, STK25, KBTBD7, PAXIP1, ATPAF2, ZNF404

Column: pone.0202537.s003.xlsx-S1A_GIGEN-Unnamed_16
Genes (5): ZEB1, CTCFL, MAX, FOSL1, FOXP3

Column: pone.0202537.s003.xlsx-S1A_GIGEN-Unnamed_19
Genes (15): KRT85, CSTA, AKAP7, PAN3, CSPP1, PRICKLE2, CLOCK, GYS1, UGT2B15, CMTM4, NAT1, RHOH, NTRK1, MMP12, TAMALIN

Column: pone.0202537.s003.xlsx-S1A_GIGEN-Unnamed_33
Genes (869): CTCF, P2RY6, GSDME, ZNF12, CSDE1, ACAP2, CDC42SE1, UBR7, HNRNPH3, KRT10, WASF1, RNF19A, SUGT1, RPL19, LY96, TIAM1, MRPL19, PPP4R3B, CDC42, YPEL5, TATDN1, MID2, PTPN2, RASAL2, PSMC3IP, MYNN, ICE1, PPM1B, NFAT5, ZFP91, CANT1, HSDL1, SUFU, PI4KA, PIGO, LPCAT1, LZIC, CDCA5, BNIP2, ACBD3, LPIN1, EXOSC10, PDCL, PNP, TMEM18, ZBTB37, PCNP, SLC39A8, SLC25A28, CYP51A1, SZRD1, BCL7B, ID3, MCM8, SERF1B, EIF1B, DHX15, PNN, RPUSD1, CCDC91, TARBP2, BKGD, TMED3, TBL1X, ALG13, FAM120AOS, AGPAT5, DPYD, MRPL42, AKR7A2, UXS1, TRAPPC6B, RARS1, SLC6A20, SEC24A, ZNF184, COPS8, EXOC7, UHMK1, COX11, POLR2C, S100A4, PMAIP1, BUD23, STK38L, RPL37A, KMT5A, CEP57, CANX, ZCRB1, GOLGA4, ZNF562, KBTBD2, ABCB6, TMEM126A, GRHPR, ATP2B1, SPTLC1, STIL, PDE12, ANKZF1, DNAJC27, RANBP6, BRI3, STAM, DONSON, AZIN1, UFM1, WDR20, G6PC1, ZNF701, DEK, FGL2, CDADC1, TBC1D9B, HINT3, ATP5MC2, PPA1, MRPL27, HDHD2, MKRN1, DPP4, SUMF2, TM9SF3, SPAST, CTBP2, PHC3, PRKAR1A, CKAP2, PPP2R1B, SERP1, MTBP, SNX4, TCAIM, CASP10, PHTF2, VPS50, TRAM1, KLF6, HELQ, GLUD1, EEA1, TRAPPC8, SNX3, HNRNPU, ZNF446, DCC, SNAP29, IRF4, LSM4, SNRPD3, ATG3, GUF1, ATXN10, UBXN2B, SLC12A6, RNASEL, TGM2, WNT11, C6orf89, RAB10, RAN, MTPAP, SNU13, KDM2A, DLD, NKIRAS1, FNDC3A, ZRANB2, RNF146, TBC1D7, CD2AP, FBXW11, ZNF555, ARL6IP1, ANO6, HECTD1, POLE3, PSMG2, PITPNB, EPSTI1, DCTN4, BCLAF1, RSU1, PPP1CC, AP1S2, TMEM127, MRPL45, EPM2A, YTHDF1, PSMC2, ZNF225, RHOXF2, ERLIN2, ZNF681, SNX5, ERI2, PSMA3, DICER1, TTC21B, CRBN, MGRN1, CTPS2, PLK4, MCPH1, TSPAN7, POLR2B, RPLP0, ZFAND1, RUBCN, CHD1, SENP2, NDUFS1, DNAJC8, USP31, ABHD15, GHITM, ANKRD13C, GCSH, BRMS1L, ANKRD44, OSBPL11, ZMYM6, COXFA4, RP2, BAG4, H2BC3, BTBD3, DUSP2, RPL13, TATDN2, C18orf32, MED14, RECQL, CAPZA1, UNK, CASP3, ANP32E, ZNF675, TMEM245, SLC10A7, SLC38A1, COX7B, PRPS1, UQCRB, OXR1, M6PR, PCMT1, CPNE3, BLZF1, DUSP14, GM2A, ALG6, POPDC1, H2BC5, OTUD6B, IER3IP1, MEF2A, RPL35A, COX16, ANKRD28, ZNF721, RSRC2, CARNMT1, KLHDC10, NDUFB5, PPT1, TRIM22, KATNA1, HSPH1, CYREN, CARS2, LDAF1, RGPD5, KLHL28, ASZ1, PCDHA1, SNAPC5, FERRY3, TASOR, TBC1D5, CEP85L, RABL3, LYRM1, LSM1, SMC2, NEUROD1, H2AZ2, SPATA22, PHF14, FUNDC1, LARP4, UBE2B, TRPC3, METTL25, ZDHHC20, C19orf12, ZNF79, PRELID3B, RAPGEF6, TAF2, ULBP2, HSD17B4, TMEM167A, USPL1, PAPOLA, TMBIM4, JMJD1C, RPL36A, FEM1B, HDGFL3, PRNP, SERINC5, PSTK, PIGH, HSD17B12, ARF5, ZBTB4, NAE1, RPS6KA4, EED, PGRMC2, BID, CCNI, SRSF2, CPD, ATP2B2, CCT5, NDUFC1, BLOC1S1, ELOVL5, TRAPPC3, SMC5, MAP2K6, UBA3, KPNA4, NR2C1, ATG14, VCF1, DTD2, ALG11, PWWP2A, KDELR2, CLOCK, AHCYL1, STARD4, USP48, HBP1, ZNF638, PTPN11, SLC30A9, SAR1A, INSIG1, SNRPD1, HSPA4L, TRAK2, TIMM8A, CNOT3, RNF38, PTTG1, GRPEL2, SRD5A1, SMU1, PLCXD2, PRDM2, KPNA5, HSD17B7, PBX3, STK35, BAD, ZNF451, R3HDM4, RHEB, POLR1F, BTBD10, ZZZ3, CBX3, ZKSCAN5, HMGB1, PKN2, DHX30, FAM204A, HADH, NUCKS1, EIF3L, TNFRSF11B, ZNF35, SECISBP2L, ADD3, RC3H2, SLC35B2, IPO7, KAT6A, PSIP1, ARHGEF26, CDV3, NSMCE3, ICMT, TBCEL, SPCS3, EDF1, TSEN15, LEMD3, DDX31, MRRF, CCSAP, METTL14, ROBO1, BZW2, RBAK, NOB1, SLC9A6, KREMEN2, PNMA5, CNOT1, ALDH1A2, ANGEL2, ABITRAM, PPM1D, TTC9, HMGCS1, SESN3, RAD21, USO1, FNTB, SYNJ2BP, ZFR, CCDC87, RMND5A, TMPO, CASP8, KIAA1586, NSUN3, RPLP2, ZNF22, SCML2, LIX1L, RPAP3, STXBP3, MPPED2, DNAJC5, KGD4, P3H1, NDUFC2, DENND1B, NAT1, GTF3C1, MSL3, MMADHC, TCEAL1, FUBP1, HLA-G, ZNF160, UBXN2A, HAT1, CD83, IFT74, C8orf76, UBE2D1, EFEMP1, MRFAP1, LRRC8D, ANKRD12, DPP8, GPR137B, ANP32B, RBM4, YIPF4, TES, PTPRJ, RBM3, PTMA, MRPS35, PER1, ATP5MC1, TMEM243, CAMK2G, ZMIZ2, BRD10, DNAAF10, TRIM15, RABGEF1, SENP6, MAGEA11, TIMCC, RBMXL1, HARS1, TUBGCP4, PRPF38A, CDPF1, LYPLAL1, SNAP91, H2AC14, CD55, ATP5MC3, MTERF4, SRGAP2C, BTN3A2, RIOK1, PRPF40A, RGS4, RC3H1, NUSAP1, ATP5IF1, ACADM, KRT6C, BRWD1, DOCK10, AP1AR, DUSP5, MRPL24, PFDN4, ZNF443, CCDC47, C5orf22, PHF11, AATF, ZNF626, SRP54, MIA3, NUP155, SOS1, AK3, CLEC2D, PSMA4, RPP14, NT5C2, ARID1A, FBXL3, NFKBIZ, PPP2CA, STMP1, PCID2, ADA, DYM, PDE7A, SDF2, NREP, FBXO22, POLR2J, SPCS2, MRPS10, RBM47, COX15, ZPLD1, API5, SLC7A5, MARCHF7, MOG, MAPK4, TMEM50A, AFF4, MRPL37, MKRN2, ZWILCH, TFG, NAA60, FBXO31, COPZ1, RPS15A, FAM177A1, ZNF615, HUWE1, CHCHD1, BSCL2, AKR1D1, ZBTB5, ATP6V1B2, PTGER3, CHURC1, MAGED2, PRMT2, ESYT2, PARG, FOXRED1, TRMO, DDIT3, IMMP2L, TAF12, SOAT1, ETV5, PPIP5K2, PDCD10, NUDCD1, ZNF254, DCAF6, CREBRF, KCTD3, FGF4, SLC35D2, PPT2, TUBA1A, RAB12, TTF2, PSPC1, CYB5R1, HCFC2, SLC71A2, NHLH2, CDC42SE2, JPT1, KDM6B, LMAN1, PHF20L1, CTSF, LAT, PDPR, MAFG, MBIP, ZNF804A, RAB3GAP1, CD80, BLOC1S2, PABIR3, C21orf91, BET1, TTC33, PRKACB, TKFC, TROAP, RPS23, SERPINB8, GXYLT1, EIF3A, TUBD1, ACP1, BRAF, DVL3, OXNAD1, PPM1A, PRRC1, SERF1A, HARBI1, ZNF492, PLEKHA3, WDR73, CCAR1, CDC123, WDR37, ERG, CGRRF1, TXNIP, YME1L1, SLC25A37, CCDC25, RNF187, DOP1A, FEM1A, ALCAM, SLC40A1, ZDHHC12, GINS4, PLK2, IDH3G, TIMM17A, HEMK2, JCHAIN, ADAM9, ZNF585B, HNRNPR, MYADM, DNAJB1, CWC22, PHF8, RCHY1, TRIM24, MFSD8, DDIAS, FIGNL1, COMMD2, ARL13B, PBRM1, MTCP1, HMGCR, OGA, LAMTOR1, ECD, GGCX, ZNF695, SKI, SCRN1, REV3L, TSPAN12, NDUFS6, CHMP6, PEX7, FUT8, CSGALNACT2, PPP2R5C, GABPB1, ARIH1, SEC62, SERF2, VAMP7, PCMTD2, VAPA, PHF10, POF1B, HSPB8, NPM3, SAR1B, STAG2, TMCO1, RAB22A, GSKIP, KRT83, ZCCHC9, SYF2, UBE4B, RAP1GDS1, FBXO8, PIP4K2C, BTN3A1, RAD51C, HDHD3, NARS1, RAB23, ZNF2, RPS20, MCFD2, PLEKHO2, ANKMY1, IFI44L, DYNLT1, FOXF2, FAM76B, LIFR, ZNF738, ZNF776, G3BP1, LMNB1, LEPROTL1, SIRT5, SLC26A2, HEATR5A, CHD2, FCRLA, COPS2, PRKAR2A, VDAC2, ALKBH3, HMGB2, USP8, MRPL43, MKLN1, ACTR3, SREK1, KIN, RAD23B, FRS2, ZNF830, TNFAIP3, DNAJA1, TRIB3, ZSCAN21, TST, MARVELD2, PDRG1, DAZAP2, MCL1, RASSF8, ZFAND6, CCT4, OSGIN2, ALS2, ERI1, ERCC6, LYPLA1, IL10RB, ASPH, FBXW7, SENP1, ENOPH1, NACA2, CDC50A, ZNF714, AJUBA, IMPA1, BTBD1, TPP1, BTN2A1, CTDSPL2, TOMM6, GABPB2, FOXJ3, AP3S1, GKAP1, TMEM123, ATP1B3, CORO2A, MTG1, FAM76A, SF3A3, RPS26, MTRFR, THUMPD3, SCO1, ATP6AP2, CENPO, LCE4A, ZNF614, MAGEC2, NAA30, TPRN, WASHC5, ARF6, CDH24, SLK, H4C5, GOLGB1, LUC7L2, JAK1, PATZ1, KCTD20, PNMA8A, PYGB, INO80D, UBE4A, PGRMC1, TSPAN3, ABHD18, RAB6A, SCFD1, RB1CC1, CYTIP, GNE, ATRN, FBXO45, GASK1B, DNAJC19, SYAP1, ZNF805, RPL27A, ANXA7, NFE2L2, NDFIP2, RPL17, EBPL, ALDH9A1, SUPT7L, MXI1, COPA, ZNG1A, ATL2, ARL5B, LPXN, NDUFA7, IRF9, NUBPL, HSPA14, TRIP13, RGPD6, TRIP11, FGF1, MED13L, PAPSS2, APOO, TAF9B, OSBPL8, TMEM170A, IFFO1, SHOC2, FASTKD2, NSD1, SLC25A15, HAUS6, KLHL23, ZNF845, ZBTB11

Column: pone.0202537.s003.xlsx-S1A_GIGEN-Unnamed_41
Genes (36): RBPMS, INF2, GPRASP1, SFXN3, TNFRSF10D, IGF2R, GOLGA2, IL10RA, CTSC, SUMO2, PDXDC1, CCT5, RBPJ, GRN, SARAF, TRAFD1, HLA-A, PML, EIF2AK2, ZBED1, RBCK1, PSMA3, NAGK, SSB, CREBBP, PSME3, ITGAV, PSMA4, ERC1, SLC3A2, SDCBP2, EMD, CTNND1, PRKACB, PDLIM7, H1-10

Column: pone.0202537.s003.xlsx-S1A_GIGEN-Unnamed_44
Genes (395): PPARG, NSMAF, PPARA, BACH1, ELF5, IFT140, MBD6, PATZ1, ZBTB20, FBXW12, NR3C1, GABPA, CCNC, WT1, HNRNPU, BOP1, YOD1, KLHDC4, RARG, TOX3, SRSF4, ZNF160, HNRNPM, YBX1, TRPC7, NCBP2, FBXO5, DHX8, METAP2, NKX3-1, TFAP2C, ZCCHC7, ASB16, H2AZ2, RUNX1, PBX3, APEX2, XRN2, COPA, CKAP5, SRSF10, FOXP3, DDX19B, CLIC4, ACAP1, IGHMBP2, RBM28, ELF2, ZNF354C, EP300, CCNB1, MEF2A, ASB10, REV3L, USF2, ARNT, WWOX, TIA1, KLC3, NUP50, SUGT1, CIRBP, SOS2, TRIM27, SP3, PSMD12, KRR1, ESR1, PFDN6, MAFB, ZNF286A, NFIA, BRAT1, TAL1, XRCC5, ABTB2, PUF60, SNRNP40, TRADD, NCAPD3, CTCF, ABT1, TFAP2A, CCNA2, SUPT16H, ZNF292, PRPF40A, WDR46, NUP37, GTF2I, HSF1, MITF, NCAPG, PPARGC1A, LGALS14, TRAF4, LPP, CREBBP, ZNF146, SF3B3, MAX, DICER1, CEBPA, CCAR1, SPIB, MCM7, RPA3, TAF15, RNF170, RAD21, ZNF672, PPIE, KLF4, TCF3, SREBF2, JUND, CEP76, FOXA1, NR4A2, RNGTT, POU2F1, PAX5, DDIT3, BUB3, ZC3H8, BTRC, HEYL, NPAS4, NFYB, TRIM5, MATR3, E2F6, TP73, MICAL3, RNPEP, NFKB1, HMGB3, ARID1B, REST, TCF4, POC1A, TRIM3, VARS1, GATA3, CDC20, MSH2, HNRNPF, PTBP2, MYC, MYCN, PRDM8, KPNA1, ANAPC1, MZF1, ZNF317, ANLN, RORA, ILF3, ETS1, ATF1, PRDM14, NCAPD2, DRAP1, ESR2, TREX2, PTBP1, ELK1, DDX11, PLAGL2, RARA, CCNB2, CDC5L, CHD5, NAA16, PHC3, CORO1A, ADARB1, DTX3, RGS6, EXO1, TCF7L2, CUL3, NR2C2, YY1, PRRX2, RBM14, RUNX2, GATA1, FOXC1, PCBP2, USH1G, ZNF44, MBD1, NR5A2, DDX51, NFYA, EIF4B, RNASEH2A, WDR74, RAD54B, ANKRD28, ZNF771, SMARCC1, ANAPC2, ZNF207, SOX5, APTX, ELK4, FBXO11, GSTA4, TFEB, IPO5, TRIM65, NFATC2, RANBP1, ESRP2, SUZ12, SPI1, PSMD3, LIMCH1, WRAP53, RAD18, MAZ, NFE2L1, ARID3A, HIF1A, STAT3, IFT56, RNF146, DNAAF5, FBXO22, LIG1, SOX10, GNPNAT1, ZNF789, CUL4B, E2F4, EEF1E1, TBP, FOXK2, ANKRD16, RBM4B, NIFK, LARP7, PBRM1, SOS1, SMARCA4, DDX18, RFC5, NFIC, H2AZ1, INHBC, CREB1, ZFX, DAPP1, NOLC1, NONO, NR1I2, NLRP1, THRA, APBB1, NAA15, SYNJ1, NOBOX, SAFB, ZNF644, SFPQ, NSD2, HMGN3, ARHGEF1, IRF2, AR, IPO11, ZBTB16, NR1I3, SF3B2, DDX19A, NRF1, FOS, IRF1, ECT2, EGR1, PDX1, RBM34, ZNF683, TOPBP1, AGO3, HNF4A, RBM26, ATAD3B, EZH2, PRRX1, TRIM28, WDR1, KPNA2, FOXL1, ZXDC, CREBZF, MAFK, TRIM33, CSTF1, PA2G4, AHR, RNASEH1, ZNF708, RFX5, HLTF, PIAS2, H2BC12, DDX10, CANX, DUX4, ZNF346, SP1, WDR89, LEF1, BCL11A, FOXO1, GPS1, ATAD2, DUS3L, BCL3, PNO1, NLRP3, SKIC8, RBM12B, POLQ, POU2F2, SHBG, NR2E3, GSTM1, UTRN, MAPK8IP3, BRCA1, ZNF423, SSRP1, RBM6, TTC13, SRSF9, STUB1, REXO4, ATF2, AGAP1, SRSF2, RELA, MYB, TSHZ2, MTX1, TCEA1, RNF138, ZNF638, ZFP28, UTP15, DHX9, DCAF13, TMTC4, PNPT1, ZNF473, SYNCRIP, ZEB1, DHX30, STIP1, MCM6, FANCM, MCM5, USF1, FOXO3, XDH, GATA4, CHERP, TP63, TBC1D1, PTBP3, MCM4, ZNF407, ZNF12, LARP4B, BMAL2, SRSF3, GATA2, FYRD1, CCN2, MAFG, BAZ2B, DHX15, WDR4, DOK2, EEF1B2, HNF1A, ZNF219, GSTM2, ALG1L2, JUN, PHACTR4, REXO1

Column: pone.0202537.s003.xlsx-S1A_GIGEN-Unnamed_46
Genes (27): NR4A2, CTCFL, BCLAF1, TFAP2C, ARNT, GATA3, NFE2L1, SOX10, ELF5, JUN, ZEB1, RAD21, MAFB, ETS1, E2F4, GATA2, NFIC, SPIB, YY1, AR, YBX1, SPI1, MAFG, ZNF354C, TFAP2A, BRCA1, NRF1

Column: pone.0202537.s003.xlsx-S1A_GIGEN-Unnamed_48
Genes (12): GATA3, FOXP3, RUNX2, GATA2, E2F4, YBX1, NRF1, GATA1, BACH1, ETS1, AR, TP73

Column: pone.0202537.s003.xlsx-S1A_GIGEN-Unnamed_51
Genes (12): HSPBP1, NCK1, CSNK2A2, CLIC5, CDT1, RBM41, BCOR, CDC42, ZC2HC1C, EEF1D, CBX5, ITSN1

Column: pone.0202537.s003.xlsx-S1A_GIGEN-Unnamed_57
Genes (14): MMP13, NQO1, GPX4, WWC3, DOCK9, USP3, CSTA, DNAJB4, TNFAIP6, DKK1, OTUD4, FMO3, ATRX, E2F5

Column: pone.0202537.s003.xlsx-S1A_GIGEN-Unnamed_73
Genes (585): WASF2, TXNDC15, ACTR3, ELAC1, SLC2A4RG, BTBD1, PDE1B, DAZAP1, BCL9, CASP8, CKAP2L, FANCD2, FBXO31, RHOF, RC3H1, CPNE3, LIPA, LSM4, RPTOR, ZNF684, CDKN1B, FAM20B, FNTA, MFSD8, FOXRED2, GATM, GBA2, GAPVD1, MRPL22, ERCC4, ARMCX3, ZFX, MBTD1, AKT1S1, ST3GAL1, XPO4, PRKAR1A, CDK13, PDCL, AP1AR, FLT4, ODF2L, CANT1, IP6K1, C8orf76, CAPN7, TCAIM, KIF3B, DYNC1LI2, SRRT, LSM1, PHF8, ZNF45, RABIF, QTRT2, SLC35A4, EXOSC10, TAF12, ZNF317, NREP, SDF2, MCM2, DGKA, SLC23A2, HNRNPU, AGPAT1, GSTCD, FRRS1, CLINT1, DVL3, SPRYD3, RFFL, KDSR, ASH1L, KPNA5, C9orf72, GNPNAT1, AMMECR1, AGBL5, STMP1, TCF12, FUT8, MAP7D1, TMEM126A, NEDD9, RAD21, DONSON, GANC, SLC25A28, PCNX4, PRDM15, TOMM7, NDUFA10, TMCO1, HPCAL1, INPP5F, OXNAD1, CLSTN3, AKIRIN1, RBIS, RGPD5, UHMK1, NBR1, ZNF519, MRPL17, ZC3H15, RAPGEF6, CDV3, PBRM1, LAMP2, SAMD12, MCRIP2, TNRC6C, MFSD6, OXSM, POP4, ZNF71, ZNF226, DHX8, KNL1, SEC61G, YWHAB, MED23, SNX10, ANKMY1, AFG2A, IFT81, PRR13, MXI1, PABIR2, SBF2, NR1H3, MTR, TRIAP1, DEPP1, MPV17, BLTP3B, H2BC5, ZNF276, SPPL2A, NIPA2, FERRY3, USP54, ECD, GLA, MRPL43, AUH, RNF135, ASPH, CHCHD7, SECISBP2, ALDH3A2, LY6G5B, MBP, HMBOX1, TRAM2, RBM3, STYX, KCTD3, BTN3A2, KIF3A, ARFGAP3, ABITRAM, CISD3, OGG1, BKGD, GPATCH2, ARRDC1, LAMC1, RAB11FIP2, NLRX1, ALCAM, CRACD, MXD4, COX6A1, VMA21, IHO1, C12orf76, AHRR, MORC4, RGPD8, LIMK1, ARIH1, RGP1, RPUSD4, ZNF398, DDI2, FNBP4, IFNAR2, SPCS2, ERG28, NPL, TPRKB, GMDS, SERAC1, STK11IP, CSTF3, ARID1A, APOO, IFT38, CSDE1, HIVEP1, BLZF1, GALNT10, ZRANB2, CDADC1, BTN2A2, TSPAN4, RAVER2, TMEM64, LIX1L, PHF10, SLC25A15, BBS10, FAAP100, SERF1A, PDE8A, SQLE, DICER1, XKR6, HSPA14, ATP5MC3, STARD3, ARPC2, ISCA1, ARB2A, ZNF528, NAT1, PDHX, TROAP, TTF2, SUMF1, ZNF626, COMMD10, MORN2, DTWD2, CTPS2, SERF1B, DNAAF10, COX11, HNRNPH3, PIGH, ZNF304, BMP3, NUP160, PLPP1, ASCC1, SLC7A5, MTG1, WDTC1, PSME4, NSUN5, PKN2, DCTN5, MRFAP1, IFFO1, ZNF776, MIDN, PTPRJ, ZNF35, ZCRB1, BABAM2, NKIRAS1, PPP1R12B, UBE3B, IER3, ANXA7, ZNF324, NR4A3, SCO1, ZNF302, SRP54, WWC1, EIF2S1, TUBGCP4, MFSD1, RAP2A, STRN, TYMS, FAM204A, GRWD1, NPM3, SEPHS1, FAM177A1, MED7, UQCR10, RAB3GAP1, RGS1, ACER3, PI4KB, N4BP2, AMPD2, COQ2, HELQ, PUS7, TUBD1, CENPB, MIER1, NKAPD1, RNF24, DBI, TLK1, TMEM43, ZNF326, HARBI1, ANGEL2, CLHC1, PLEKHM1, CREBL2, R3HCC1L, AKTIP, FAM217B, PRKCB, CREB5, MOSPD2, MTAP, ZFAND6, BRD4, SLC26A2, ABCF3, CCT4, ZNF254, RFXAP, TASOR, UBXN2A, NFKBID, ARMCX5, PNPLA4, PCBP2, YTHDF1, WDR59, SDCBP2, MED14, VPS53, RAB5B, AZIN1, SNAPC5, PSTK, ERCC6, ESCO2, CMIP, PHF19, RNF213, PNP, DIABLO, PPM1B, DCLRE1C, PXMP4, DHX30, FURIN, COG7, RPL27, SLC39A7, LRRC58, ETNK1, CASP9, RAB30, ZNF460, WDR27, TSPYL1, MALT1, SLC22A15, CYTIP, ZNF738, FXR1, SOX12, DNAJC12, MZF1, ENPP5, GRK5, COPS2, ZBED8, R3HDM1, IGHMBP2, DSTYK, OGT, TBL1X, PRKCE, PSMB5, ABCC5, BRMS1L, SH3BGR, PRRC2C, NAV2, MTRFR, LRRC8D, SLC46A3, ARID1B, CREG1, FRS2, PHF5A, ZNF507, LRRC41, ZNF737, CLIP1, RBM26, WDR45, HTRA2, PITPNA, TMOD2, SMAP2, SDAD1, ABHD4, UBIAD1, MBTPS2, CCNG1, RAB35, CLPX, ZNF639, SDCCAG8, ZNF500, FAM76A, FOXJ3, BAZ2A, FOXK1, KIAA1328, LGALS9, HIF1AN, LRRC57, DYNC2I1, TWSG1, SRGAP2C, MAP3K10, CCDC121, PEDS1, GALNT2, TRIM16, SLC39A8, ILDR1, ZNF341, SWAP70, SLC3A2, RPRD2, ARL5A, ALDH1A1, CASP10, ZFAND5, AGFG1, EFCAB7, CSRNP2, APPL2, ZDHHC17, SENP1, MTCP1, PCMTD1, TMED9, LEPROT, BACH2, AVL9, ICE1, PLRG1, MS4A1, RAB11B, EXOC6, GTF2E1, PIAS3, ZKSCAN1, TSPAN12, GPD2, TMCC1, NFATC3, WDR5B, CROT, CLCC1, YME1L1, LRRC20, COL6A3, NRAS, ZKSCAN4, ZNF701, INSR, HSPA13, HMGCR, STARD4, MAPKBP1, MED27, HGSNAT, ADIPOR2, PWWP2A, ZNF827, NUB1, ANKRD11, ATP1B3, BTG1, CCNF, ELMO2, CALM3, UBASH3B, RSF1, ZNF138, WDR26, MICA, STARD5, FAM193A, USP24, TMUB2, ZNF90, METTL14, UFM1, DHCR7, SYBU, ANKRA2, SNRK, BROX, MTM1, LZIC, VPS54, PDIA5, CHMP6, SNRPD3, RNF38, HDGF, ABHD12, FUBP3, ACAT1, GBP1, SLC2A3, NHLRC2, PRKACB, TATDN1, PAPOLA, SRGAP2, ZNF695, MPLKIP, PRR11, TCEANC, PIGG, EIF5, CDC50A, PLA2G6, RNF166, CDK19, SPTLC1, RHBDF2, MSL3, RNF144B, PHF2, SFT2D2, PTGER4, PLK3, ACO1, ARL6IP5, RNF146, L2HGDH, TIGD7, RPS23, ZMYND11, SUPT7L, SPINK2, ALS2, FKBP1A, SLC35E2B, PLPP6, WDR20, ZSWIM3, SNX3, SETDB1, HEMK2, GPX1, PDE7A, OVOL2, CREBRF, EOLA1, TTC39C, BCL2L11, MOCS2, PATZ1, TMEM170A, AFF1, LPIN2, RBMXL1, MED21, DCK, CAPRIN1, INIP, CNOT6, ZNF680, SLC19A1, PATJ, ADAM17, B3GLCT, PPP1R1C, SLC25A46, RERE, VPS13B

Column: pone.0202537.s003.xlsx-S1B_HVCN-Unnamed_3
Genes (15): TRAF1, TGFB1I1, RBPMS, MAPK7, PTK7, CD46, KANK2, SCO2, PSME3, HOMER3, DAXX, CTSC, TRAF3, NUCB1, SIAH1

Column: pone.0202537.s003.xlsx-S1B_HVCN-Unnamed_4
Genes (35): TGFB1I1, STAT3, RAB7A, SCO2, PTK7, PNMA5, ETS1, PSME3, NAT1, ZEB1, RNF41, MAPK7, CTSC, MYC, BECN1, NUCB1, ESR1, GATA2, CARD9, DAXX, GRB2, SIAH1, SLC25A6, CHMP5, RGS17, CHEK1, CCDC136, CD46, RBPMS, KANK2, RPS14, ERBB3, AR, ATG5, HDAC8

Column: pone.0202537.s003.xlsx-S1B_HVCN-Unnamed_5
Genes (251): MCOLN1, HADHA, NPDC1, NR5A1, BAX, ESYT1, RAG1, PUF60, IRS2, RASSF9, DYNC2LI1, SH3GLB1, APTX, SLC4A9, RAB7A, CD83, EEF1G, SSR4, GARIN1A, PRKCB, TNFRSF10B, SCML2, SLC22A9, EHMT2, TTC23, CHEK1, KRT15, MAL, TYRO3, CKB, HSPA9, GATA3, OR52A1, RCC1, PPP2R1A, IGF1, APH1A, SIRT2, FHL3, CLEC2D, SMARCA4, SQSTM1, RDX, CLOCK, NCOA1, RBPMS, NPM1, YY1, YWHAZ, SLC25A6, NCK2, PKD2, UBE2C, MLH1, CEP128, SLC6A20, FREM1, TXN, PAF1, PSD, S100A9, BAIAP2, PHB1, DAXX, GPBAR1, TRIM33, SP1, TMEM216, RDM1, ESR1, SOX10, P2RY6, ATG16L1, SMC3, MAPK10, JUN, SAXO6, RGS17, RPS14, STAT5A, RELA, IL1RAP, CD8A, JUNB, SLAIN1, HPD, HNRNPM, MRPL2, COA5, ATG5, UBE2E1, FN1, PSAP, COLGALT1, SH3GLB2, SORCS1, BRCA1, PPCDC, BANP, PLCD1, CHST14, CDKN2A, BMP1, ERBB3, RARA, MAPK9, FHAD1, TRIM39, RCHY1, HDAC8, MYO19, IRF4, KPNA3, APEX1, TRIM28, ESR2, SIAH1, PLAU, PRKAG1, BCAP31, NAT1, SREBF2, ANGEL2, HSP90AA1, STAT3, RPL36A, OXR1, GRB2, RABL2A, TRPV3, ACIN1, SCAF4, HLTF, ASXL1, FOS, CD46, CHMP5, FAM221A, USP11, RPL31, PTBP3, NAT9, TRAT1, ERBB2, KCNJ15, GRIA4, SORBS2, TNFRSF11B, FBLN1, RPS3, DNMT3A, RAC3, STAT1, HNRNPF, XIAP, TRIM29, CEP152, CD200R1L, SYT16, HSH2D, HUWE1, S100A8, PSMA3, ZNF584, EBLN2, SLC1A5, DHRS1, JAK2, FRMD1, AZI2, TUFT1, FCGR3A, IFT20, SLC26A5, KAT5, CALM2, PNRC2, ADGRD1, ETS1, PTH2, ZNF354C, GH1, UBQLN1, FGF2, GABARAPL1, EIF6, FOXB1, UNC45A, PNMA5, AP2A1, ODF2, PIN1, MAPK8, BECN1, TULP3, SRPK2, CFAP206, NHSL3, CREM, PTPRH, BMAL2, AR, RAD51, NFATC1, C22orf39, STN1, PHC2, DHRS4L2, NFKB1, GNRH1, DDR1, NUCB1, ERG, IL12RB1, RNF41, APLNR, AHCYL1, REC114, WDR83, EFNA3, MAGEA3, TRPM3, MED1, NXT2, INSIG1, RMP64, UGT2B15, HMGA1, SMU1, ZEB1, IL10RA, MTHFD1L, CCDC136, TRAF3, TMEM17, SMCP, PTGFR, SEMA4G, TP73, RNF2, TSPAN7, NINL, OR11H2, MYC, CD80, FAM161A, PTPMT1, MAP1LC3A, DCSTAMP, CARD9, ZNF559

Column: pone.0202537.s003.xlsx-S1B_HVCN-Unnamed_6
Genes (20): ESR1, MYC, SOX10, YY1, SP1, PTBP3, GATA2, APTX, AR, STAT3, ZNF354C, SMARCA4, TRIM28, HLTF, ETS1, STAT5A, BRCA1, TP73, GATA3, ZEB1

Column: pone.0202537.s003.xlsx-S1B_HVCN-Unnamed_7
Genes (79): TRPV3, SAXO6, FHL3, FBLN1, NCOA1, IL10RA, AZI2, DHRS4L2, APLNR, TGFB1I1, SLC26A5, TP73, BAIAP2, TRPM3, PRKAG1, SORCS1, PPP2R1A, RNF41, JUNB, CCDC136, ADGRD1, BMP1, SIRT2, IRS2, STAT3, SORBS2, RABL2A, RGS17, NAT1, STAT5A, IL12RB1, FGF2, FREM1, TRAT1, GPBAR1, DYNC2LI1, BMAL2, PSD, HOMER3, IGF1, OXR1, DDR1, ACIN1, RAD51, MCOLN1, RARA, PLCD1, CD8A, FRMD1, GRIA4, BANP, SH3GLB2, P2RY6, FAM221A, OR52A1, HSH2D, RDM1, TYRO3, PTK7, RDX, NR5A1, DNMT3A, ESR2, PTH2, ATG16L1, SLC25A6, REC114, RBPMS, CD200R1L, DHRS1, GATA3, PTGFR, C22orf39, PPCDC, NFATC1, CHMP5, ERBB2, IL1RAP, CD46

Column: pone.0202537.s003.xlsx-S1B_HVCN-Unnamed_8
Genes (10): YY1, ZEB1, AR, HLTF, GATA2, SOX10, ETS1, MYC, ZNF354C, SP1

Column: pone.0202537.s003.xlsx-S1B_HVCN-Unnamed_10
Genes (5): GATA3, GATA2, ESR1, ETS1, AR

Column: pone.0202537.s003.xlsx-S1B_HVCN-Unnamed_17
Genes (143): HMGA1, ESR2, DDR1, APEX1, EFNA3, YY1, NPDC1, CHMP5, MTHFD1L, PRKAG1, PPCDC, XIAP, EIF6, GRB2, CEP128, SLC25A6, ETS1, ERG, HNRNPF, MYC, TRAF1, IL1RAP, RNF41, FCGR3A, ZEB1, BAX, PHB1, YWHAZ, IRF4, WDR83, MYO19, IL10RA, PNMA5, CTSC, TRIM28, FBLN1, TTC23, SORBS2, UNC45A, MAP1LC3A, PPP2R1A, ESYT1, SMARCA4, SLC1A5, NFKB1, HNRNPM, TULP3, SH3GLB2, NPM1, SIRT2, SLAIN1, TUFT1, DAXX, PRKCB, SP1, RAB7A, PSAP, ACIN1, NUCB1, SCAF4, DHRS4L2, SSR4, NR5A1, AP2A1, C22orf39, CDKN2A, CREM, TRAF3, RAD51, BANP, HSH2D, RELA, FOS, SIAH1, HSP90AA1, PUF60, RAG1, TMEM17, HLTF, AZI2, PNRC2, UBE2E1, BECN1, SOX10, FN1, UBE2C, FGF2, SYT16, RPS3, RCHY1, RPL31, ESR1, SRPK2, OXR1, NCK2, APTX, NFATC1, SORCS1, RPS14, RCC1, KAT5, HDAC8, CEP152, PTPMT1, DHRS1, TNFRSF10B, SQSTM1, ATG16L1, MAPK9, P2RY6, KPNA3, ZNF559, HADHA, MAPK8, PTBP3, CHEK1, UBQLN1, PAF1, BRCA1, CALM2, ATG5, TRIM33, JUN, TXN, SMC3, EHMT2, FAM161A, MAPK10, EEF1G, STAT1, COLGALT1, RARA, MED1, IFT20, PIN1, ASXL1, STN1, TYRO3, APH1A, CCDC136, PTPRH, BCAP31, TP73

Column: pone.0202537.s003.xlsx-S1B_HVCN-Unnamed_29
Genes (22): OXR1, SLC6A20, SMU1, PSMA3, INSIG1, SCML2, ERG, RCHY1, CLOCK, TSPAN7, CD83, ANGEL2, IRF4, NAT1, AHCYL1, TNFRSF11B, CD80, P2RY6, PNMA5, RPL36A, HUWE1, CLEC2D

Column: pone.0202537.s003.xlsx-S1B_HVCN-Unnamed_37
Genes (5): PML, TNFRSF10D, IL10RA, PDLIM7, PRKACB

Column: pone.0202537.s003.xlsx-S1B_HVCN-Unnamed_38
Genes (56): UBE3A, DIABLO, EGFR, YBX1, BAX, TSLIG3B, IL10RA, ARRB2, POU2F2, IKBKB, MAPK1, CSRNP2, TCTN1, TP73, ESR2, S100A5, TRIM3, NRP1, BDH1, PSMA3, CTCFL, SPIB, TRIM46, RASSF10, SMAD2, HNRNPU, PML, CLIC5, VCAM1, FXYD3, NUP155, FOXA1, HOOK1, ST3GAL3, PPIP5K1, RRP12, TRIM34, NFATC2, CSNK1G2, DNAAF5, BCL2L13, PRKACB, TFEB, GLDN, ABCA12, RUNX2, HSD17B4, TNFRSF10D, PCBP2, CARD8, TUBGCP2, TCF4, PDE1B, RDM1, STAT3, TBC1D15

Column: pone.0202537.s003.xlsx-S1B_HVCN-Unnamed_39
Genes (236): IL6ST, GPR137, HCK, GRK3, GRIK1, BAX, AP4S1, TESPA1, RRP12, DNAAF5, MCAT, CLCN2, GABRG1, RABEPK, TUBGCP2, PTPN6, DDC, YBX1, RMND5A, BMP1, GPRASP3, MAPK1, VCAM1, DDX55, FXYD3, DAO, TM2D2, RASSF10, ABHD14B, IL17RA, TSNAX, PCDHA13, CTCFL, CCL23, CNST, CCL19, TCTN1, TRIM34, UTP23, ADISSP, STOX1, PGR, OSBPL8, LACC1, HMBOX1, LMO2, PPFIA3, PTGER1, RBM39, TNFSF4, F3, CAMLG, SHISA9, PABIR2, MAP3K14, NPFFR2, SLC1A5, VPS39, TCF4, MFSD11, PBRM1, NFATC2, COLEC11, EPB41L1, ZNF507, CALCR, GNG5, POU5F1, GFRA2, ABHD12, NCOA1, SLC25A53, RBPMS, EIF2AK2, OSBPL3, CREM, GPR62, PKIB, HOOK1, GLO1, SLC19A1, SPP1, TFEB, ZNF354C, BANP, PRKACB, SSR4, YPEL4, MCHR1, IZUMO1, TUBB2A, ZBED1, RDX, LIAS, INS-IGF2, TRIM33, DDHD2, PIK3R3, BLOC1S2, UBE3A, ALCAM, NUP155, EPS15L1, RPS3, EIF5, SPINK6, PRSS3, ELF5, EGFR, GRIN3B, TGIF2, FOXA1, LDLRAD4, FRMD3, PAQR6, NCR3LG1, COX11, PCBP2, IL9, LYAR, HNRNPU, AFG1L, PIAS2, IKBKB, OR3A2, POU2F2, TPM3, CHRDL2, TRIM46, SIRT6, TSLIG3B, UBE2C, SMAGP, CHML, GOSR2, BCL2L13, CNIH4, GOLGA8A, NFATC1, CCL3L1, FUT8, ENSA, UNKL, TSPAN4, EXOC1, LCORL, HSD11B1L, PLCH1, TTC3, ST3GAL3, PCDHB9, IRAK4, GTPBP4, SLC14A1, GPR151, CD40LG, GPR149, CXCL13, SHTN1, ATP6V0C, DES, GABARAPL1, SPIB, UROD, SLC50A1, DIABLO, PML, STAT3, CARD8, GPBAR1, RHNO1, GNB5, PPARD, APLN, SLC4A8, PSD, PLAGL2, CCDC57, ELAPOR2, FOXO3, WRAP53, CLIC5, CREBRF, BDH1, OR10A6, OR9A2, RUNX2, GLDN, IPO5, BCL11B, CCT7, FBXO4, MTDH, MAPKAP1, BLOC1S5, CYB561D1, PES1, RAPGEFL1, IFT74, RPL17, LY75, ESR2, PIKFYVE, CCT4, ARHGDIB, CRADD, KTN1, FAM151B, EPHX1, GPR65, CSRNP2, ANO10, MALT1, EEF1E1, PNKD, NR2C1, ELF2, JAM3, ARRB2, TMPRSS3, SMAD2, DAZAP2, RDM1, GABARAPL2, CFAP119, CSNK1G2, TRIM3, FTSJ1, NSD2, PDE1B, AFAP1L2, NSUN2, DDX42, TAGLN3, SLC43A3, HSD17B4

Column: pone.0202537.s003.xlsx-S1B_HVCN-Unnamed_40
Genes (11): WRAP53, FOXA1, TP73, FOXO3, STAT3, NFATC2, YBX1, ZNF354C, ELF2, PLAGL2, SPIB

Column: pone.0202537.s003.xlsx-S1B_HVCN-Unnamed_41
Genes (61): PPARD, GPR62, SLC43A3, NRP1, JAM3, TRIM46, COLEC11, SPP1, TRIM34, LDLRAD4, DAO, CRADD, DDC, FRMD3, GPR151, PLCH1, CALCR, BCL11B, PTGER1, GPR65, ABCA12, S100A5, CCL19, TSLIG3B, AFG1L, TSPAN4, ST3GAL3, IZUMO1, CCL23, BMP1, SLC4A8, RBPMS, BAX, CSNK1G2, IL9, CLIC5, PAQR6, DNAAF5, NCR3LG1, PNKD, CD40LG, PCDHB9, IL6ST, PSD, SLC25A53, GPR149, AFAP1L2, ARRB2, GPBAR1, NPFFR2, GRIN3B, GNB5, PRSS3, CCL3L1, RDX, OR10A6, OR3A2, MAP3K14, SLC50A1, POU2F2, PES1

Column: pone.0202537.s003.xlsx-S1B_HVCN-Unnamed_42
Genes (5): YBX1, ZNF354C, ELF5, SPIB, CTCFL

Column: pone.0202537.s003.xlsx-S1B_HVCN-Unnamed_53
Genes (132): RMND5A, TP73, ELF2, HNRNPU, GOLGA8A, TMPRSS3, PDE1B, APLN, MTDH, SPP1, TCF4, COX11, PLCH1, MFSD11, FUT8, UNKL, PLAGL2, RPS3, STAT3, HCK, LCORL, NFATC2, DIABLO, RABEPK, AP4S1, GNG5, LYAR, SSR4, UTP23, IKBKB, TSLIG3B, CCT4, TTC3, PIK3R3, PML, RBM39, TUBB2A, SPINK6, TSNAX, GPR65, CAMLG, PPFIA3, GABRG1, FOXO3, ADISSP, PIAS2, GRK3, CREBRF, TPM3, OSBPL3, MAPK1, SMAD2, LY75, CARD8, TSPAN4, POU5F1, SLC19A1, SLC43A3, GTPBP4, TBC1D15, PCBP2, DES, GPR137, EIF5, VCAM1, TRIM33, CCT7, TRIM46, TESPA1, HMBOX1, MCHR1, TM2D2, IRAK4, KTN1, ARHGDIB, HOOK1, TCTN1, BCL11B, TAGLN3, UBE2C, CLCN2, WRAP53, GLO1, NCOA1, GFRA2, RAPGEFL1, DAZAP2, PSMA3, BCL2L13, NSD2, MAPKAP1, BAX, F3, ESR2, CREM, CNIH4, CYB561D1, ATP6V0C, DDHD2, UBE3A, GABARAPL2, PGR, EXOC1, CNST, PTPN6, GOSR2, NUP155, BANP, SHISA9, CTCFL, EIF2AK2, RHNO1, SLC1A5, TUBGCP2, ABHD12, DDX42, GABARAPL1, IPO5, ENSA, NFATC1, MCAT, YBX1, PCDHA13, VPS39, RRP12, NR2C1, SLC4A8, TRIM3, OSBPL8, BLOC1S2, PIKFYVE, EGFR

Column: pone.0202537.s003.xlsx-S1B_HVCN-Unnamed_63
Genes (19): PBRM1, COX11, DIABLO, MALT1, HMBOX1, CSRNP2, PRKACB, ABHD12, PCBP2, CREBRF, ALCAM, FUT8, EIF5, TSPAN4, PDE1B, CCT4, ZNF507, SLC19A1, PABIR2
